Source: Rummagene, which extracts columns of genes from supplementary tables. Genes are given as human symbols even where the study used another organism, and not in the table's order.

Genes (7): CXCL9 CCL2 CCL3 CXCL10 CCL5 CXCL12 GAPDH
Column: 40364_2025_726_MOESM1_ESM.pdf-3-Gene_name

Paper: PMC11721257
